Gene lists read by software from the paper's tables and supplementary files (Rummagene). Names were converted to human gene symbols, whatever the organism studied; row order is not kept.

Genes (653): ABAT, ABCA1, ABCB1, ABCD1, ABTB1, ACADM, ACP5, ACTG1, ACTR3, ADA2, ADAM28, ADAM8, ADAMTS12, ADAMTS3, ADGRE1, ADGRE3, ADRM1, AHCYL1, AHCYL2, AHSA1, AIF1, AIM2, AKNA, AKR7A3, AKT3, ALCAM, ALDH1A2, ALDH3A2, ALDH9A1, ALOX15, AMPD2, AMT, ANK1, ANKRD22, ANXA5, APOBEC3A, AQP9, ARHGAP15, ARHGAP25, ARL1, ASB2, ASGR1, ASGR2, ATIC, ATP5F1A, ATP5F1B, ATP5MG, ATP6V1A, ATP6V1B2, AXL, B3GALNT1, B3GALT2, B3GAT1, BACH2, BASP1, BBS12, BCL11B, BCL2, BCL2L1, BCL6, BIRC3, BIRC5, BLK, BRIP1, BST1, BST2, BTN2A2, BTN3A2, BTNL8, C1GALT1C1, C1QB, C1QC, C1orf162, C1orf54, C2CD4A, C2CD4B, C5AR2, C5orf15, CA2, CALD1, CAMTA1, CAPG, CAPZA1, CARD8, CASP5, CBX6, CCDC88A, CCL1, CCL13, CCL14, CCL18, CCL20, CCL21, CCL23, CCL26, CCL3L1, CCL3L3, CCL4, CCL5, CCNA1, CCNB1, CCR2, CCR7, CCR9, CCT6B, CD101, CD109, CD14, CD151, CD180, CD19, CD1D, CD2, CD200, CD207, CD209, CD22, CD27, CD300LB, CD300LF, CD302, CD33, CD36, CD37, CD38, CD3D, CD3E, CD3G, CD4, CD40, CD47, CD48, CD52, CD53, CD59, CD6, CD68, CD69, CD7, CD70, CD72, CD79B, CD83, CD84, CD86, CD8A, CD96, CDA, CDC25C, CDC5L, CDC7, CDH2, CDH3, CDHR1, CDK5, CDK5R1, CEACAM3, CEACAM8, CEBPA, CENPF, CETN3, CFHR3, CFL1, CFP, CHRM3, CHST12, CHST15, CLEC10A, CLEC17A, CLEC1A, CLEC4A, CLEC4C, CLEC5A, CLEC7A, CLEC9A, CLIC2, CLIC3, CLTB, CMA1, CNPY3, CNPY4, CNR1, CNR2, COL23A1, COL4A4, COL5A3, COX7A2L, CPA3, CPM, CR2, CREB1, CREB3L4, CREB5, CRTAM, CRTC2, CRTC3, CRYBB1, CSE1L, CSF1, CSF1R, CSF2, CSF2RA, CSF3R, CSNK2A2, CSRP2, CSTA, CSTB, CTBS, CTPS1, CTSD, CTSG, CTSS, CTSZ, CXCL1, CXCR1, CXCR2, CXCR4, CXCR6, CYBB, CYP27A1, CYP27B1, CYRIA, CYTH1, DAB1, DAB2, DACH1, DAPK1, DAPK2, DAXX, DAZAP2, DBNL, DCAF12, DDX17, DDX55, DEPDC5, DGKH, DHFR, DLC1, DLEU7, DLL4, DNAJC12, DOC2B, DPP4, DPYD, DRC2, DUSP14, DUSP2, DUSP6, DYNLL1, DYRK2, EGR3, EIF1, EIF3M, EIF4A1, ELMOD3, EMP1, EMP3, ENC1, ENG, ENTPD5, ERBB3, ESCO2, ETS1, EVI5, EXO1, EXOC6, F11R, F12, FABP1, FABP5, FADD, FASLG, FBXO30, FCAR, FCGR1A, FCGR2A, FCGR2B, FCGR2C, FCGR3A, FCN1, FCRL1, FCRL2, FCRL3, FCRL5, FCRLA, FERMT3, FES, FFAR2, FGF18, FGF2, FN1, FOSB, FOSL1, FOXP3, FPR1, FPR2, FRAT2, FRMD4A, FST, FSTL1, FTL, FUCA1, FURIN, FUT4, FUT5, FZD2, FZR1, GAB3, GABARAP, GASK1B, GATA2, GATA3, GATM, GBP3, GEMIN6, GFPT2, GIPR, GLS2, GMPR, GNAI1, GNG7, GNLY, GPR137B, GPR18, GPR183, GPR25, GPR27, GPR65, GPRC5C, GPSM3, GPT2, GPX1, GRB2, GREM2, GRIN1, GSTA4, GZMA, GZMH, GZMK, HAL, HAVCR1, HDAC9, HDC, HDGFL2, HELLS, HEY1, HIGD1A, HIVEP2, HK3, HLA-DOB, HLA-DQA1, HLA-DQA2, HLA-E, HNMT, HOXA1, HRH1, HS2ST1, HS3ST1, HSD11B1, HSPA4, HSPA6, HSPB6, HTR2B, HUNK, HVCN1, IARS1, ICAM2, ICAM3, IDH3A, IFT80, IGF1, IGF2, IGFBP5, IGSF6, IKZF1, IL10RB, IL12A, IL17A, IL17C, IL17F, IL17RA, IL17RC, IL17RE, IL18BP, IL21R, IL23A, IL26, IL2RB, IL32, IL3RA, IL4R, IL5RA, ILDR1, INKA2, INPP5F, IRAG2, IRF1, ISM2, ITGA2B, ITGA4, ITGA9, ITGAL, ITGAM, ITGB4, ITIH2, ITK, IVNS1ABP, KANK2, KDM4C, KIF11, KIR2DL1, KIR2DL2, KIR2DL3, KIR2DS1, KIR2DS2, KIR2DS4, KIR2DS5, KIR3DL1, KIR3DL2, KIRREL3, KLHL21, KLHL7, KLRC1, KLRF1, KLRG1, KNTC1, KRT23, KRT80, KRT86, L1CAM, LAIR2, LAMC1, LAMP2, LAMP3, LCK, LCORL, LDB3, LGALS1, LGMN, LILRA5, LILRB5, LIPA, LMNB1, LONRF3, LRP1, LRRC32, LRRC42, LST1, LTC4S, MAGED1, MAK, MAN1B1, MAPK7, MARCKSL1, MARCO, MBP, MC5R, MDH1, METRNL, METTL21A, MFAP3L, MGAM, MICA, MICAL3, MICB, MINPP1, MLST8, MMD, MMP12, MMP15, MMP25, MNDA, MOCOS, MPL, MPZL1, MRC1, MS4A1, MS4A2, MS4A6A, MSRB1, MYL6B, NAA16, NCAM1, NCF1, NCR1, NCR2, NFATC2IP, NIBAN3, NKG7, NME8, NOS2, NOTCH3, NPL, NR4A3, NRP1, NRP2, NUCB2, NUF2, OFD1, OGT, OSBPL1A, P2RX5, P2RY10, P2RY14, PARVG, PDCD1, PDCD1LG2, PDCD6, PDE4B, PDE6C, PDIA4, PDPN, PELO, PHLDA1, PHRF1, PIK3IP1, PILRA, PKD2L2, PLA2G4A, PLAU, PLEK, PNOC, PNPLA6, PORCN, PQBP1, PRC1, PRDX1, PROK2, PRSS23, PSAP, PSAT1, PSMC4, PTGDR2, PTGER2, PTGES2, PTGIR, PTGS2, PTRH2, RAB1A, RAB27B, RAB38, RAE1, RAET1E, RALB, RBMS3, RCSD1, RDX, RETNLB, RETREG1, RGS1, RGS16, RHOA, RNASE2, RNASE3, RNF125, RNF141, RPL37A, RPS24, RPS7, RPS9, RRAGD, RRP12, RTKN2, RUBCN, RYR1, S100A12, S100A4, S100A8, S100A9, SAMSN1, SAV1, SDCBP, SEC14L1, SELE, SELL, SELP, SERTAD2, SH2D6, SH3KBP1, SIGLEC10, SIGLEC5, SIGLEC7, SIGLEC8, SIGLEC9, SIRPA, SIT1, SKAP1, SLA, SLAMF9, SLC15A3, SLC18A2, SLC25A37, SLC35B3, SLC6A4, SLC7A7, SMCO4, SNURF, SP100, SPCS3, SPIB, SPP1, SRA1, ST3GAL6, ST8SIA4, STAB1, STAC, STAP1, STEAP4, SYNM, TACSTD2, TAGAP, TBX21, TCL1A, TEX264, THBD, THUMPD2, TIGIT, TIMM13, TLR8, TMBIM6, TMED2, TMPRSS3, TNFAIP2, TNFRSF10C, TNFRSF17, TNFRSF1A, TNFRSF6B, TNFSF14, TNIP2, TOGARAM2, TRAF1, TRAF3IP2, TRAT1, TREM1, TREM2, TREML1, TREML4, TSLP, TXNIP, TYRO3, UBASH3A, UBD, UPK3A, UPP1, VCAM1, VNN1, VNN2, WNT5B, XPO6, YBX2, ZAP70, ZCCHC2, ZEB2
Column: CNS-27-973-s002.xlsx-Table_S4-Table_S4_The_gene_sets_for_TIME_cell_inflitration_enrichment_analysis
Caption: of immune checkpoints. In this study, we collected 667 immunomodulators including immune cells (Table **S4**)  Table S4  Click here for additional data file

Genes (12): ACO1, FANCD2, FTH1, HMOX1, HSBP1, IREB2, MT1G, NCOA4, NFS1, PHKG2, STEAP3, TFRC
Column: CNS-27-973-s005.xlsx-Table_S3-Table_S3_Information_of_59_ferroptosis-related_genes
Caption: 59 FRGs for subsequent analysis. The classification of these FRGs was summarized in Table **S3**  Table S3  Click here for additional data file

Genes (24): ACACA, ACSF2, ACSL3, ACSL4, AKR1C1, AKR1C2, AKR1C3, ALOX12, ALOX15, ALOX5, CARS1, CBS, CISD1, CS, DPP4, FADS2, FDFT1, GPX4, HMGCR, LPCAT3, PEBP1, PTGS2, SQLE, ZEB1
Column: CNS-27-973-s005.xlsx-Table_S3-Unnamed_1
Caption: 59 FRGs for subsequent analysis. The classification of these FRGs was summarized in Table **S3**  Table S3  Click here for additional data file

Genes (9): ABCC1, CHAC1, GCLC, GCLM, GSS, KEAP1, NFE2L2, NQO1, SLC7A11
Column: CNS-27-973-s005.xlsx-Table_S3-Unnamed_2
Caption: 59 FRGs for subsequent analysis. The classification of these FRGs was summarized in Table **S3**  Table S3  Click here for additional data file

Genes (6): ATP5MC3, G6PD, GLS2, GOT1, PGD, SLC1A5
Column: CNS-27-973-s005.xlsx-Table_S3-Unnamed_3
Caption: 59 FRGs for subsequent analysis. The classification of these FRGs was summarized in Table **S3**  Table S3  Click here for additional data file

Genes (8): AIFM2, CD44, CRYAB, EMC2, HSPB1, RPL8, SAT1, TP53
Column: CNS-27-973-s005.xlsx-Table_S3-Unnamed_4
Caption: 59 FRGs for subsequent analysis. The classification of these FRGs was summarized in Table **S3**  Table S3  Click here for additional data file

Paper: PMC8265949
